Gene lists read by software from the paper's tables and supplementary files (Rummagene). Names were converted to human gene symbols, whatever the organism studied; row order is not kept.

Genes (341): ABCA1, ABCA4, ABCC4, ABI2, ABO, ACTN4, ACYP2, ADAM17, ADAMTS7, ADARB1, ADGRL2, ADH1A, ADRB1, AKT3, ANGPTL8, ANKDD1B, ANP32B, APOA1, APOB, APOE, ARHGAP18, ARHGAP24, ATP5MC3, ATP6V0D1, ATP6V1C2, ATXN2, B3GNT7, B4GALT5, BAG3, BCAP29, BCL10, BCL2, BCL3, BIRC2, BMERB1, BMP10, BMP2, BRAP, BUD13, C16orf86, CALCRL, CAMTA1, CAPN12, CAV1, CD34, CDC42EP3, CDCA7L, CDH13, CDK18, CDKN2B, CDKN2C, CDRT4, CENPT, CEP85L, CETP, CH25H, CHMP4B, CHN2, CNN3, CNNM2, COL1A1, COL1A2, COL4A4, CPNE5, CPVL, CSK, CST3, CST9, CTBP1, CTNNBL1, CTRL, CYB5B, CYP17A1, DAB2IP, DAP, DAPK1, DAW1, DCP1A, DDAH1, DDX59, DKK3, DOCK7, DOT1L, DTNB, DUT, E2F4, EDC4, EDEM2, EDNRA, EGF, EMG1, EMILIN3, ENO4, EPHA4, ESYT3, EXOG, F10, FADS2, FAM13B, FAM13C, FAM241A, FBLIM1, FBN1, FGF1, FHOD1, FLT1, FNDC3B, FRMD4B, FRY, GCNT4, GCOM1, GFRA2, GJA1, GNB4, GNG11, GOLGA3, GOLGA6L2, GOSR2, GPATCH2L, GPC6, GPR61, GRB10, GSS, HCN4, HDAC4, HERPUD2, HEY2, HHIPL1, HIF1AN, HJV, HMBOX1, HMOX1, HSD11B2, ICA1L, IFRD1, IGFBP3, IL21R, IL6R, IQGAP2, IRF2BP2, IRX4, JCAD, JMJD1C, KCNH2, KCNJ4, KCNN3, KCNQ1, KDM3A, KIAA0040, LCAT, LDAH, LDLR, LDLRAP1, LIPA, LIPC, LIPG, LITAF, LIX1L, LPCAT3, LPGAT1, LPL, LRIG1, LRRC18, LRRC36, LRTM2, LYZL1, MACO1, MAEA, MAML1, MATCAP1, MDFI, MEAF6, MEF2C, MEPE, MIA3, MINDY3, MINPP1, MITF, MKI67, MKRN2, MMP24, MOB3B, MORF4L1, MPHOSPH6, MPP2, MRAS, MRPL35, MTHFD1L, MTSS1, MYCT1, MYH7B, MYL2, MYOT, NAB2, NANS, NBEAL1, NCKAP5, NCOA7, NEK2, NID2, NKX2-5, NOC3L, NOL3, NPPB, NRDE2, NT5C2, NTAN1, NTMT1, NUFIP1, NUMB, NXPE2, PALLD, PALM2AKAP2, PAPPA2, PCIF1, PDGFB, PDGFRL, PECAM1, PHACTR1, PHAF1, PHF11, PKD2L2, PLEKHA6, PLEKHO2, PLN, PLPP3, PLTP, PLXNA4, PMEPA1, PPP3CC, PPTC7, PREX1, PROCR, PRPF18, PRRX1, PSMC1, PYGB, RAD9B, RANBP10, RAP2A, RASGRF1, RASL11A, RD3, REEP1, REEP3, RFXAP, RHBDD1, RHCE, RMI2, RNF103, RNF130, RNF175, RNF19A, RPRD1A, RPUSD4, SCN10A, SCN5A, SEC24D, SFRP2, SH2B3, SH3PXD2A, SHB, SHE, SIK3, SIPA1L2, SLC19A2, SLC1A2, SLC22A2, SLC22A3, SLC22A4, SLC25A45, SLC25A51, SLC26A5, SLC2A9, SLC30A1, SLC39A14, SLC7A2, SLC9A5, SMAD3, SMARCA4, SMG6, SMIM18, SNAI2, SPACA1, SPAG17, SPEN, SPON2, SPTB, ST3GAL4, STN1, SUSD1, SYNE1, SYNE2, TAB2, TANC1, TBC1D1, TBC1D7, TBX5, TCF7L2, TCP11, TCTN1, TDRD6, TGFBR2, TKT, TLE4, TMEFF2, TMEM123, TMEM127, TMEM50A, TMEM82, TNFSF4, TNNT2, TPD52, TPPP3, TRAPPC9, TRIB1, TRPC4AP, TTC29, TTN, TXNIP, UNC13C, USP3, USP47, VEGFA, VSTM2L, WDR19, WDR86, WDSUB1, WNT8B, YWHAQ, ZAR1L, ZC3H12C, ZC3HC1, ZCCHC24, ZFHX3, ZNF335, ZNF366, ZNF385D, ZNF536, ZNF596, ZPR1
Column: ncomms12923-s4.xlsx-Sheet1-Unnamed_9
Caption: Supplementary Data 3Heart phenotype-associated SNPs in putative heart enhancers. Heart phenotype-associated variants were identified from the NHGRI-EBI GWAS Catalog (search term: "heart") and expanded to include all variants in strong LD (r2 >=0.8) with the reported SNP. Of the >18,000 heart phenotype-associated SNPs, ~2,300 fall into putative heart enhancer regions. Genome coordinates for the associated SNPs and their corresponding enhancers are given in hg19. The list is sorted in descending order of enhancer score (Score_All)

Genes (1139): AARS1, ABCA1, ABCA5, ABCB10, ABCB4, ABCC6, ABCC9, ABCG5, ABI1, ABL1, ABO, ABRA, ACACB, ACADL, ACADM, ACADVL, ACAN, ACE, ACE2, ACSL4, ACSL5, ACTC1, ACTG2, ACTN4, ACVR2A, ACVR2B, ACVRL1, ADAM10, ADAM17, ADAM19, ADAMTS6, ADCY6, ADD2, ADH5, ADIPOQ, ADM, ADORA2A, ADORA2B, ADORA3, ADRA1A, ADRA1B, ADRA1D, ADRA2A, ADRA2B, ADRB1, ADRB2, AFAP1L2, AFDN, AGT, AGTR1, AGTR2, AGTRAP, AGXT2, AHR, AIFM1, AIP, AK1, AKAP10, AKAP12, AKAP13, AKT1, ALDH1A2, AMN, ANGPT1, ANGPTL4, ANGPTL6, ANK1, ANKRD17, ANKRD26, ANKS6, ANXA2, ANXA6, ANXA7, AP2B1, AP4E1, APC, APEX1, APLN, APOD, APOE, AQP1, ARID1A, ARID3A, ARID3B, ARIH2, ARL10, ARL6, ARRB1, ARSB, ASL, ASNS, ASPH, ASXL2, ATE1, ATF2, ATG5, ATN1, ATP1A1, ATP1A2, ATP2A2, ATP6V0A1, ATP7A, ATP8A1, ATRX, AVPR1A, AXIN1, AXIN2, B2M, B4GALNT2, BABAM2, BACH1, BAG3, BAZ1B, BBS1, BBX, BCAR1, BCL6, BCOR, BECN1, BICC1, BIN1, BLOC1S1, BMAL1, BMP10, BMP2, BMP4, BMP5, BMPR2, BRAF, BRCA1, BSCL2, BTAF1, BZW2, C8B, CACNA1B, CACNA1C, CACNA1D, CACNA1G, CACNA1H, CACNA1S, CACNA2D1, CACNA2D2, CACNB2, CACNB3, CALCB, CALCRL, CALR, CAMK2D, CAMTA2, CAPN2, CAPNS1, CASP3, CASP8, CASQ1, CASQ2, CAV1, CAV3, CAVIN1, CBFB, CBLN3, CBS, CBX6, CCDC39, CCKBR, CCL13, CCM2, CCN1, CCR1, CCR2, CCR5, CD28, CD2AP, CD36, CD44, CD47, CDH2, CDH23, CDH5, CDIPT, CDKN1B, CDKN1C, CDO1, CEBPA, CENPA, CERT1, CFL1, CFLAR, CFP, CHD2, CHD7, CHGA, CHMP5, CHRD, CHRM2, CHRM4, CHST14, CIAPIN1, CITED2, CKM, CKMT2, CLEC4E, CLOCK, CLU, CNOT3, COL15A1, COL18A1, COL1A1, COL2A1, COL3A1, COL5A1, COL6A3, COMT, COQ9, CORIN, COX6A2, COX7A1, CP, CPAP, CPE, CREBBP, CRHR2, CRK, CRKL, CRTC1, CRX, CSK, CSRP2, CSRP3, CTBP2, CTH, CTLA4, CTNNA3, CTNNB1, CTSA, CXADR, CXCL12, CXCR4, CYB5D2, CYBB, CYP11B1, CYP19A1, CYP26A1, CYP27B1, CYP51A1, CYSLTR2, DAAM1, DACT1, DAND5, DBH, DBNL, DCHS1, DCTN5, DDAH1, DDC, DEDD, DES, DHRS3, DIAPH2, DKC1, DLC1, DLL1, DLL4, DLX3, DMD, DMPK, DNAAF4, DNAI1, DNASE1L2, DNM1L, DNM2, DNMT3A, DNMT3B, DNMT3L, DOCK1, DOT1L, DRD2, DRD3, DRD5, DSP, DTNA, DUSP1, DUSP16, DUSP6, DVL2, DVL3, DYNC2H1, DYNC2LI1, DYNLL1, DYRK1A, E2F3, ECE1, ECT2, EDN1, EDNRA, EDNRB, EFEMP2, EFNA1, EFNB1, EFNB2, EGFL7, EGFR, EGLN3, EGR1, EIF2AK1, EIF2B5, ELK3, ELN, ELOA, ELP1, EMD, ENG, ENPP1, ENPP2, ENTPD1, EP300, EPAS1, EPB41L5, EPHA3, EPHB4, EPHX2, EPM2A, EPO, EPOR, ERBB2, ERBB3, ERBB4, ERG, ESR1, ESR2, ESRRG, ETV2, ETV6, EYA1, EYA3, F10, F13A1, F2, F2R, F3, F7, FABP3, FADD, FANCC, FAS, FAT4, FBLN1, FBLN5, FBN1, FBXL5, FBXO11, FBXW7, FCER1G, FES, FFAR3, FGF10, FGF16, FGF19, FGF2, FGF8, FGF9, FGFR1, FGFR2, FGFRL1, FHL1, FHL2, FHOD3, FKBP1A, FKBP1B, FLNA, FLNB, FLRT2, FLRT3, FLT1, FLT4, FN1, FNBP1L, FNIP1, FOSL1, FOXA2, FOXC1, FOXC2, FOXH1, FOXJ1, FOXM1, FOXO1, FOXP1, FOXP2, FOXP3, FOXP4, FREM2, FRS2, FSTL3, FURIN, FUS, FUZ, FXN, FXYD1, FZD7, G6PD, GAA, GAB1, GALC, GALNT3, GATA1, GATA2, GATA3, GATA4, GATA5, GBE1, GBX2, GDF15, GDNF, GHR, GHRHR, GIMAP6, GIPC1, GJA1, GJA5, GJA8, GJD3, GLA, GLI3, GLMN, GNA13, GNAI2, GNAO1, GNB5, GNPDA2, GPC3, GPI, GPR180, GPR22, GPSM1, GPX7, GRB14, GRB2, GRHL2, GRIN2D, GRK2, GSK3B, GSTO2, GSTZ1, GTF2I, GTF2IRD1, GUCY1A1, GUCY1B1, GUCY2C, GYS1, H1-10, HACE1, HADHA, HAND1, HAND2, HAS2, HBEGF, HCN1, HCN2, HCN3, HCN4, HCRT, HDAC2, HDAC5, HDAC9, HECTD1, HEG1, HEXIM1, HEY2, HFE, HGF, HGS, HHEX, HIF1A, HIF1AN, HIF3A, HIRA, HJV, HLA-DQB1, HMGA1, HMGCL, HMOX1, HMOX2, HOXA1, HOXA13, HOXA3, HOXB4, HP1BP3, HPGD, HRC, HRH3, HSD11B2, HSD17B7, HSP90AB1, HSP90B1, HSPB8, HSPG2, HTR2B, HTRA2, HUWE1, IAH1, ICAM1, IDUA, IER3, IFNGR1, IFT122, IFT140, IFT172, IFT38, IFT54, IFT57, IFT74, IFT88, IGF1, IGF2, IGF2R, IGFBP2, IGHMBP2, IL10, IL18, IL2, IL6, IL6ST, INPP5F, INTU, INVS, IRAG1, IRS1, IRS2, IRX3, IRX4, ISL1, ITGA4, ITGAV, ITGB1, ITGB1BP2, ITGB3, ITGB8, ITPA, IVNS1ABP, JAG1, JAK2, JARID2, JMJD6, JPH1, JPH2, JUN, JUP, KCNA1, KCNAB1, KCNE1, KCNE3, KCNH2, KCNH3, KCNJ11, KCNJ3, KCNJ5, KCNJ8, KCNK6, KCNMB1, KCNN4, KCNQ1, KDR, KEL, KIAA0586, KIF3A, KIF3B, KIFAP3, KISS1R, KIT, KITLG, KL, KLF15, KLF2, KLF3, KLF5, KLHDC2, KLHL29, KRAS, KRIT1, LAMA4, LAMP2, LAPTM4A, LARGE1, LASP1, LATS2, LBX1, LDB1, LDB3, LDHA, LEFTY1, LEFTY2, LEMD3, LEP, LEPR, LHX1, LIAS, LIMS2, LMBRD1, LMNA, LMO2, LNPEP, LOX, LPIN1, LRP1, LRP2, LRRK2, LTA, LTBP1, LTBP4, LUZP1, LY6E, MAB21L2, MAOA, MAP2K5, MAP3K1, MAP3K2, MAP3K3, MAP3K5, MAP3K7, MAPK1, MAPK11, MAPK14, MAPK3, MAPK6, MAPK7, MAPK8, MAPK9, MAPKAPK2, MARK2, MARVELD2, MASP2, MATK, MB, MBD4, MC2R, MCHR1, MCOLN1, MDM2, MDM4, MED12, MEF2A, MEF2C, MEGF8, MEIS1, MEN1, MEOX2, MESP1, MESP2, MEST, MFSD8, MGAT1, MGP, MGRN1, MIB1, MID2, MIXL1, MKS1, MLYCD, MMP2, MMP21, MMP7, MMP9, MORF4L1, MOSPD3, MOXD1, MRE11, MRTFA, MRTFB, MTA1, MTHFD1, MTM1, MTMR14, MTUS1, MUS81, MYBPC3, MYC, MYCN, MYH10, MYH11, MYH6, MYL2, MYL7, MYO18B, MYO6, MYOCD, MYOZ2, NCALD, NCF1, NCKAP1, NCKAP1L, NCOA6, NCOR1, NCOR2, NCSTN, NDST1, NDUFS4, NEDD4L, NEK6, NEK8, NF1, NFAT5, NFATC1, NFATC3, NFATC4, NFE2, NGFR, NHLH1, NIPBL, NKX2-5, NLRP1, NODAL, NOL3, NOS1, NOS1AP, NOS2, NOS3, NOTCH1, NOTCH2, NOTCH3, NOX1, NOX4, NPAS2, NPHP3, NPPA, NPR1, NPR2, NPR3, NPY1R, NPY2R, NR2F2, NR3C1, NR6A1, NRG1, NRP1, NSD2, NSDHL, NT5E, NTF3, NTRK3, NUCB2, NUMB, NUP133, NXN, ODAD2, OLR1, OPA3, OPLAH, OSR1, OTX2, OVOL2, OXSR1, OXT, P2RX1, P2RX4, PABPC4, PAK4, PAM, PAPPA2, PAQR6, PARD3, PARVA, PATZ1, PAX3, PAXIP1, PBRM1, PBX3, PCDH18, PCLAF, PCSK1, PCSK5, PCSK6, PDC, PDCD1, PDCD10, PDE4D, PDGFA, PDGFB, PDGFRA, PDGFRB, PDLIM5, PDPK1, PDPN, PEPD, PEX7, PFKM, PHC1, PHIP, PHOX2B, PIK3C3, PIK3CA, PIK3CB, PIK3CG, PIK3R1, PIP5K1C, PITX1, PITX2, PITX3, PKD1, PKD1L1, PKD2, PKP2, PLA2G10, PLA2G4A, PLA2G5, PLAT, PLAU, PLCE1, PLEKHG5, PLVAP, PLXND1, PMM2, PNMT, PNN, PNPLA2, PNPLA6, POFUT1, POLD1, POLDIP2, POPDC1, POPDC2, POR, POSTN, PPARA, PPARG, PPARGC1A, PPARGC1B, PPIF, PPP1R13L, PPP1R3C, PPP3CB, PPP3R1, PRDM1, PRDM16, PRDM4, PRDM6, PRDX6, PRICKLE1, PRKAR1A, PRKCA, PRKCD, PRKCE, PRKCI, PRKG1, PRKN, PROKR1, PROZ, PRRX1, PSEN1, PSKH1, PSPH, PTCD2, PTCH1, PTEN, PTGER1, PTGER2, PTGER4, PTGIR, PTGS1, PTK2, PTK7, PTPN11, PTPN12, PTPRB, PTPRJ, PTPRO, PTS, PXN, QKI, RAB19, RAD17, RAD50, RAF1, RAMP1, RAMP2, RAPGEF2, RAPGEF4, RASA1, RASIP1, RB1, RB1CC1, RBL2, RBM20, RBP4, RBPJ, RDH10, RELA, RERE, RET, REV3L, RFX3, RFX4, RGS5, RGS6, RHBDF1, RHEB, RIC8B, RLBP1, RNF4, RNF7, ROBO1, ROCK1, ROR2, RORA, RPA1, RPGRIP1L, RPS6KA2, RPS6KA6, RPSA, RRAD, RRM2B, RSPO3, RTEL1, RTTN, RXRA, RYR1, RYR2, S100A1, SALL4, SCARB1, SCG5, SCN10A, SCN1A, SCN3B, SCN5A, SCN8A, SCNN1B, SEC24B, SEMA3A, SEMA3C, SEMA3D, SENP2, SERPINA10, SERPINC1, SERPINE1, SETD2, SFRP1, SFRP2, SGCA, SGCB, SGCD, SGCG, SGIP1, SGPL1, SGSH, SH3PXD2B, SHC1, SHH, SHOX2, SIRT1, SIRT2, SIRT3, SIRT7, SIX1, SLC12A1, SLC12A6, SLC22A5, SLC25A4, SLC2A10, SLC2A4, SLC2A8, SLC30A5, SLC39A4, SLC40A1, SLC4A1, SLC4A4, SLC4A7, SLC6A18, SLC6A2, SLC6A4, SLC6A6, SLC8A1, SLC9A1, SLC9A3, SLCO2A1, SLIT3, SMAD1, SMAD2, SMAD5, SMAD6, SMAD7, SMARCA1, SMARCA4, SMARCAD1, SMN2, SMO, SMTN, SMURF2, SMYD1, SNX27, SOCS1, SOD2, SOS1, SOX11, SOX13, SOX4, SOX7, SOX9, SP4, SPEG, SPEN, SPHK1, SPINT1, SPP1, SRL, SS18, SSR1, SSTR2, STAG3, STAT1, STEAP3, STK39, STRAP, SUFU, SYNE1, SYPL2, TAL1, TAX1BP1, TBC1D2B, TBC1D4, TBX1, TBX18, TBX2, TBX20, TBX3, TBX4, TBX5, TBX6, TBXA2R, TBXT, TCAP, TCEA1, TCF21, TCF7, TEAD1, TEK, TF, TFAM, TFB1M, TFPI, TFRC, TGFB1, TGFB2, TGFB3, TGFBR1, TGFBR2, TGFBR3, TGM2, TH, THBD, THBS1, THBS4, THRA, THRB, TICAM1, TIE1, TIMP1, TIMP3, TIMP4, TIRAP, TK2, TKT, TLL1, TLR2, TLR3, TLR4, TLR5, TMEM100, TMEM67, TMOD1, TMPRSS6, TNF, TNFSF4, TNNI3, TNNT2, TP53, TPH1, TPH2, TRAF6, TRDN, TREX1, TRIB3, TRIM54, TRIM55, TRIM63, TRIP11, TRIP13, TRPM2, TRPV1, TSC1, TSC2, TSC22D1, TTBK2, TTC7A, TTN, TXNIP, TXNRD2, UBE3B, UBE4B, UBLCP1, UBP1, USP8, USP9X, UTF1, VAC14, VANGL2, VAV2, VAV3, VCAM1, VCAN, VCL, VCP, VDR, VEGFA, VEGFB, VIM, VIP, VPS13A, VPS54, VWF, WARS1, WASF2, WASL, WDR35, WHRN, WNK1, WNK4, WRN, WSB2, WT1, XBP1, XCL1, YWHAE, ZFP36, ZFP36L1, ZFPM1, ZFPM2, ZIC3, ZMIZ1, ZMPSTE24, ZRANB2
Column: ncomms12923-s3.xlsx-Sheet1-Unnamed_10
Caption: Supplementary Data 2Putative human heart enhancers identified by integrative analysis. Human (hg19) coordinates (chrom, start, end, size) are given for each putative heart enhancer identified. For each locus, a normalized confidence score (0-1) is provided indicating the support that a site is a cardiac enhancer 1) at any time (score_All), 2) during prenatal development (score_Prenatal), or 3) in postnatal development (score_Postnatal). For each locus, we include 1) the nearest gene and 2) the nearest genes with a heart-related phenotype as ascertained in mouse (MGI) or human (HPO). The distance to nearest gene is given in bases from the enhancer to the gene's transcription start site. The VISTA columns indicate whether the locus overlaps any sites that have been tested in transgenic mice and deposited in the VISTA enhancer database: 1) VISTA_positive: enhancer activity found in any tissue; 2) VISTA_negative: no reproducible enhancer activity in any tissue; and 3) VISTA_positive_heart: reproducible enhancer activity observed in heart. The GWAS column lists variants in each putative enhancer that are associated with the indicated human phenotype(s). For "Overlap Gene Body", "VISTA_positive", "VISTA_negative", and "VISTA_positive_heart", the numbers (0-2) indicate the number of genes or VISTA elements overlapping the scored region. Note that seven VISTA_positive_heart elements overlap two scored regions each

Genes (676): A2ML1, AARS2, ABCA1, ABCA12, ABCC6, ABCC9, ABCD3, ABCD4, ACAD8, ACAD9, ACADVL, ACTA1, ACTA2, ACTB, ACTC1, ACTN2, ACVR2B, ACVRL1, ADAMTS10, ADAMTSL2, ADCY5, ADK, ADNP, AGK, AGPAT2, AIP, AKT1, AKT2, AKT3, ALAS2, ALG1, ALMS1, AMER1, ANK1, ANK2, ANKRD11, ANKS6, ANOS1, APOA1, ARHGAP31, ARID1A, ARID1B, ARSB, ARVCF, ASCL1, ASXL1, ATIC, ATP5F1A, ATP5F1E, ATP6V0A2, ATPAF2, B3GALT6, B3GAT3, B3GLCT, B4GALT7, BAG3, BANF1, BBS2, BCOR, BCS1L, BDNF, BMP2, BMPR2, BOLA3, BPNT2, BRAF, BRAT1, BRCA2, BRIP1, BSCL2, BUB1, BUB1B, BUB3, CACNA1C, CACNA1D, CALM1, CALM2, CARD9, CASQ1, CASQ2, CASR, CAV1, CAV3, CAVIN1, CBL, CBS, CC2D2A, CCBE1, CCN2, CCND2, CCNQ, CCR6, CD36, CD96, CDKN1C, CEP19, CEP290, CEP57, CFC1, CHD7, CHKB, CHN1, CHRM3, CHRNA1, CHRND, CHRNG, CHST14, CHST3, CISD2, CITED2, CLCN7, CLEC7A, CLIC2, CNBP, COA5, COA8, COG7, COL1A1, COL1A2, COL2A1, COL3A1, COL5A1, COL5A2, COL6A1, COL6A2, COL6A3, COL7A1, COMT, COQ2, COQ4, COX10, COX14, COX20, COX6B1, COX7B, CP, CPOX, CPT1A, CPT2, CREBBP, CRELD1, CRYAB, CSRP3, CTCF, CTLA4, CTNNA3, CTSH, CYP24A1, CYP27A1, DES, DHCR7, DHODH, DLD, DLL3, DMD, DMPK, DNAJC19, DNASE1L3, DNMT3A, DOCK6, DOLK, DPM3, DSC2, DSE, DSG2, DSP, DST, DTNA, DUSP6, DYNC2H1, DYNC2I1, DYNC2I2, ECE1, EDN3, EFEMP2, EFTUD2, EHMT1, ELAC2, ELN, ELP1, EMD, EMG1, ENG, ENPP1, EOGT, EPG5, EPHX1, ERBB3, ERCC4, ESCO2, EVC, EVC2, EXT1, EXT2, EYA4, EZH2, FAH, FANCA, FANCB, FANCC, FANCD2, FANCE, FANCF, FANCG, FANCI, FANCL, FANCM, FASTKD2, FAT4, FBLN5, FBN1, FBN2, FBP1, FBXL4, FEZF1, FGD1, FGF17, FGF20, FGF23, FGF8, FGFR1, FGFR2, FGFR3, FHL1, FHL2, FIG4, FKRP, FKTN, FLNA, FLNB, FLRT3, FMO3, FMR1, FOS, FOXC1, FOXF1, FOXRED1, FRAS1, FREM2, FRG1, FTO, FXN, G6PC3, GAA, GALNS, GATA4, GATA6, GATAD1, GBA1, GDF1, GDF2, GDF6, GDNF, GFAP, GJA1, GJA5, GJB3, GJB4, GLA, GLB1, GLI3, GLUL, GNA11, GNAI2, GNPTAB, GNPTG, GP1BB, GPC3, GPC6, GPD1L, GPR101, GRIP1, GUSB, HADH, HADHA, HADHB, HAMP, HBB, HCCS, HCN4, HCRT, HDAC4, HDAC8, HES7, HESX1, HEXB, HFE, HGD, HIRA, HJV, HLA-DQB1, HLA-DRB1, HMBS, HOXD13, HRAS, HS6ST1, HSD17B10, HSPG2, HYLS1, IDS, IDUA, IFIH1, IFT122, IFT80, IKBKG, IL17F, IL17RA, IL17RD, IRF5, IRX5, ITGA8, JAG1, JAK2, JPH2, JUP, KANSL1, KAT6B, KCNA5, KCNE1, KCNE2, KCNH2, KCNJ2, KCNJ5, KCNQ1, KCTD1, KDM6A, KIF11, KIF1B, KIF7, KISS1R, KIT, KLF1, KMT2D, KRAS, KYNU, LAMA4, LAMP2, LDB3, LFNG, LIAS, LMBR1, LMNA, LONP1, LPL, LTBP2, MAP2K1, MAP2K2, MECP2, MED12, MEFV, MEGF8, MEIS2, MESP2, MFAP5, MGME1, MID1, MIF, MKKS, MKS1, MLYCD, MMP14, MMP2, MMUT, MOG, MPL, MRPL3, MRPL44, MRPS22, MTO1, MYBPC3, MYD88, MYH11, MYH6, MYH7, MYH9, MYL2, MYL3, MYLK2, MYOZ2, MYPN, NAA10, NAGA, NDUFA1, NDUFA11, NDUFAF1, NDUFAF2, NDUFAF3, NDUFAF4, NDUFAF5, NDUFB3, NDUFB9, NDUFS1, NDUFS2, NDUFS3, NDUFS4, NDUFS6, NDUFV1, NDUFV2, NEK1, NEXN, NF1, NFIX, NIPBL, NKX2-5, NKX2-6, NOD2, NODAL, NOTCH1, NOTCH2, NPHP1, NPHP3, NPPA, NR2F2, NRAS, NSD1, NSDHL, NSMF, NTRK1, NUBPL, OFD1, P2RY11, PAH, PALB2, PAX3, PAX8, PCCA, PCCB, PCNT, PDE6D, PDGFRA, PET100, PEX1, PEX10, PEX11B, PEX12, PEX13, PEX14, PEX16, PEX19, PEX2, PEX26, PEX3, PEX5, PEX6, PEX7, PGM1, PHGDH, PHOX2B, PHYH, PIEZO2, PIGA, PIGL, PIGN, PIGO, PIGT, PIK3CA, PIK3R2, PITX2, PKP2, PLG, PLN, PLOD1, PMM2, PNPLA6, POR, PPARG, PPOX, PQBP1, PRDM16, PRDM5, PRG4, PRKAG2, PRKAR1A, PRKCSH, PROK2, PROKR2, PRPS1, PSAT1, PSEN1, PSEN2, PSMB8, PTCH1, PTCH2, PTEN, PTPN11, PTPN14, PUF60, PYGM, RAB23, RAB3GAP2, RAD21, RAD51C, RAF1, RAI1, RARB, RASA1, RASA2, RBCK1, RBM10, RBM20, RBM8A, RBPJ, RECQL4, REN, RENBP, RET, RIPK4, RIT1, ROR2, RPGRIP1L, RPL26, RPL5, RPS19, RPS6KA3, RYR1, RYR2, SALL1, SALL4, SBDS, SCN2B, SCN4A, SCN4B, SCN5A, SCN9A, SCO2, SDHA, SDHAF1, SDHB, SDHC, SDHD, SEC63, SELENON, SEMA3A, SEMA3E, SERPIND1, SETBP1, SETD2, SF3B4, SGCB, SGCD, SGO1, SH2B3, SH3PXD2B, SHOC2, SIM1, SKI, SLC17A5, SLC19A2, SLC22A5, SLC25A20, SLC25A3, SLC25A4, SLC26A2, SLC26A3, SLC29A3, SLC2A10, SLC6A2, SLX4, SMAD3, SMAD4, SMAD6, SMARCA2, SMARCA4, SMARCB1, SMARCE1, SMC1A, SMC3, SMCHD1, SMN1, SMOC1, SNAP29, SNIP1, SNX10, SOS1, SOX10, SOX11, SOX9, SP110, SP7, SPECC1L, SPEG, SPRY4, SRCAP, SRD5A2, STAT1, STK4, STRA6, STRADA, SUFU, TAB2, TACO1, TACR3, TAF2, TBC1D24, TBX1, TBX22, TBX5, TBX6, TCAP, TCIRG1, TCOF1, TCTN3, TF, TGDS, TGFB1, TGFB2, TGFB3, TGFBR1, TGFBR2, TLL1, TMCO1, TMEM126A, TMEM138, TMEM216, TMEM231, TMEM237, TMEM43, TMEM70, TMPO, TNFRSF1A, TNFSF11, TNFSF4, TNNC1, TNNI3, TNNI3K, TNNT2, TNXB, TPI1, TPM1, TPM3, TRAF3IP2, TRDN, TREX1, TRIM37, TRIP11, TRPM4, TSC1, TSC2, TSFM, TSHR, TSPYL1, TTN, TTPA, TWIST1, TXNL4A, TXNRD2, UBR1, UFD1, UMPS, UPF3B, UROD, VCL, VHL, VIPAS39, VPS13A, VPS13B, VPS33B, VWF, WAS, WASHC5, WDPCP, WDR11, WDR35, WFS1, WIPF1, WNT5A, WRN, WT1, YARS2, ZDHHC9, ZEB2, ZIC3, ZMPSTE24, ZNF365, ZNF423, ZNF469
Column: ncomms12923-s3.xlsx-Sheet1-Unnamed_12

Genes (35): ABCC9, ACTN2, AGT, CSRP3, DES, DSG2, DSP, DYSF, GATA4, GJA5, HCN4, JUP, KCNE1, KCNE2, KCNH2, KCNQ1, KLHL3, LDB3, LMNA, MYH6, NKX2-5, NOTCH1, NPPB, PLN, PRKAG2, PSEN1, PSEN2, RYR2, SCN5A, SNTA1, TCAP, TGFB3, TNNC1, TPM1, VCL
Column: ncomms12923-s5.xlsx-Sheet1-Unnamed_5
Caption: Supplementary Data 4Transgenic assays for putative human heart enhancers near heart disease genes. The human homolog of each locus was tested for enhancer activity in embryonic day 11.5 transgenic mice. Name indicates the VISTA identifier. Genomic locations and scores are given as in Supplementary Data 2. "Nearest HD Gene" indicates the closest heart disease-associated gene. "Distance to HD Gene" indicates the distance between the physical center of the enhancer locus and the closest annotated transcription start site in Gencode for the listed HD gene, in both the human (hg19) and mouse (mm10) genomes. "Interaction with Nearest HD Gene" indicates whether there was evidence for a physical interaction between the tested enhancer and the putative target gene in the Chromatin-Chromatin Spatial Interaction (CCSI) database for either human or mouse samples ("Close" indicates that distance between the enhancer and promoter is below the ~10 kb resolution of the chromatin conformation results). Forward and Reverse Primers indicate the primers used to amplify each site. "Transgenic Result" indicates tissues (or lack thereof) where reproducible enhancer activity was observed at E11.5

Paper: PMC5059478
